Paper: PMC10950572
Gene lists read by software from the paper's tables and supplementary files (Rummagene). Names were converted to human gene symbols, whatever the organism studied; row order is not kept.

Column: main.nxml--Gene
Genes (12): ANGPTL4, SLC27A4, AQP7, CYP4A11, ACOX1, CPT2, FABP7, FABP3, CPT1C, MMP1, CPT1B, GAPDH

Column: main.nxml-Table_1-Characteristics
Genes (9): ACOX1, CPT2, CPT1C, SLC27A4, FABP3, AQP7, MMP1, ANGPTL4, CPT1B
